Paper: PMC4609881
Source: Rummagene, which extracts columns of genes from supplementary tables. Genes are given as human symbols even where the study used another organism, and not in the table's order.

Column: Table_1.XLSX-Feuil1-GENE
Caption: Click here for additional data file
Genes (25): CRYAB, ZNF717, ABCA9, ZFYVE16, TSC22D2, TADA3, LAMA2, UMODL1, SHANK1, CDC27, SNX7, PLEKHA7, KMT5A, TTN, AIMP2, KIR2DL3, IGSF3, MDN1, AFG3L2, HS3ST1, ITCH, FRG2C, PKMYT1, NCOA7, AP3D1
